Paper: PMC11330486
Gene lists read by software from the paper's tables and supplementary files (Rummagene). Names were converted to human gene symbols, whatever the organism studied; row order is not kept.

Column: 41467_2024_51259_MOESM1_ESM.pdf-1-Human_TIP60
Genes (17): BRD8, RUVBL2, YEATS4, MRGBP, RUVBL1, EPC1, ACTL6A, MEAF6, MBTD1, DMAP1, ING3, EP400, VPS72, ACTB, KAT5, TRRAP, MORF4L1
